Paper: PMC13698029
Gene lists read by software from the paper's tables and supplementary files (Rummagene). Names were converted to human gene symbols, whatever the organism studied; row order is not kept.

Column: v1.xml-Table_6-Gene
Genes (36): ADGRV1, ARID5B, ASTN2, BCL11A, BDNF, CACNA1C, CACNA1D, CACNA1E, CACNA1I, CACNA2D3, CACNB2, CDH13, COMT, CTNNA2, CTNNA3, DLG2, DRD1, DRD2, ESR2, F2, FOXO3, GRID2, GRM3, KCNJ6, KLC1, MAML3, MTHFR, NCAM1, NRG1, NRXN1, PRKG1, RBFOX1, RHOA, RPTOR, TCF7L2, VTI1A
